Source: Rummagene, which extracts columns of genes from supplementary tables. Genes are given as human symbols even where the study used another organism, and not in the table's order.

Genes (48): CSNK2A2, KLF10, CSNK1D, PER3, PER2, NPY2R, GSK3B, NPAS2, CSNK1E, VIPR2, NFIL3, SIRT1, BMAL2, RORB, NPFFR1, METTL3, NR1D1, NPFF, TEF, CLOCK, BHLHE40, SENP3, NPY1R, DBP, REV1, CRY1, BMAL1, CSNK2A1, BHLHE41, RORC, CSNK2B, TIMELESS, ADCYAP1, FBXL3, HLF, AUTS2, VIPR1, CRY2, MTNR1A, SERPINE1, NR1D2, NPFFR2, RORA, HCRTR2, MTNR1B, PER1, TIPIN, NPY5R
Column: 12672_2025_2521_MOESM2_ESM.xlsx-48_Circadian_Rhythm_Genes-Unnamed_1

Genes (40): CSNK2A1, CSNK1D, NFIL3, CSNK2A2, NPY1R, BHLHE41, ADCYAP1, NPAS2, FBXL3, NPFF, DBP, PER3, NPY2R, NR1D2, CRY2, TIPIN, CLOCK, NPFFR1, BMAL2, VIPR2, HCRTR2, CRY1, BMAL1, KLF10, BHLHE40, TIMELESS, MTNR1A, VIPR1, NPY5R, NPFFR2, RORB, GSK3B, CSNK2B, METTL3, RORA, REV1, TEF, SERPINE1, SENP3, HLF
Column: 12672_2025_2521_MOESM2_ESM.xlsx-48_Circadian_Rhythm_Genes-Unnamed_3

Genes (18): CD27, CMKLR1, CCL5, CD276, LAG3, IDO1, CD8A, HLA-DRB1, CXCR6, NKG7, STAT1, CXCL9, PSMB10, CD274, HLA-DQA1, TIGIT, HLA-E, PDCD1LG2
Column: 12672_2025_2521_MOESM4_ESM.xlsx-TIS_Genes-TIS_Genes

Genes (15): CD8A, CXCL11, CXCL9, TBX21, CXCL10, IL12B, EOMES, CCL5, GZMA, IFNG, CD8B, STAT1, GZMB, IL12A, PRF1
Column: 12672_2025_2521_MOESM4_ESM.xlsx-COX_IS_Genes-Anti-tumor_Inflammatory_Genes

Genes (10): IL1B, CXCL1, CCL2, IL1A, CXCL2, IL6, PTGS2, CXCL8, VEGFA, CSF3
Column: 12672_2025_2521_MOESM4_ESM.xlsx-COX_IS_Genes-Pro-tumor_Inflammatory_Genes

Genes (774): HDAC9, PDCD1LG2, RASSF2, STUM, RAB31, SAMD9L, ARSL, SELL, FLNC, ENPP2, CSMD2, TNC, SGCD, SHISAL1, NXN, SLIT3, COL15A1, FGF7, RELN, MXRA5, CD226, PLXNA4, VCAN, CRISPLD1, SYNM, SIRPB2, CMKLR2, C1S, GPNMB, PTGFR, GBP5, NR4A3, SDK1, TLR1, KCNMB1, KCND2, SPON1, SPP1, MCC, FABP6, CYBRD1, IRAK3, COL3A1, TNFAIP6, CDH2, DEFA5, CCL19, GIMAP5, LYVE1, SELE, THBS2, ASCL2, CD36, CADM3, MDGA1, BEND6, KCND3, DOCK2, LTBP2, CLIP4, SLC22A11, ITGBL1, KLF9, NICOL1, CMKLR1, TINAG, PKLR, FRMD6, ID1, MMRN1, GPR141, MAP1B, FCGR1A, ZEB2, PRDX5, PRAP1, FAM184A, C3AR1, BGN, CPEB1, MS4A4A, RASSF8, C7, SLC13A2, FOXP2, MYH10, PRELP, ZDBF2, LILRB1, ANKRD33B, BHMT2, COL5A2, PLXDC2, SLC7A2, MAP1A, TREM1, AGTR1, SFRP1, ACSL6, EBF3, PRICKLE1, NTRK3, FGR, CEP85L, CALB2, COL22A1, RBMS3, COL8A1, LMO3, FBXL7, ISM1, FDCSP, COLEC12, PTPRZ1, EBF1, COL24A1, SAMSN1, CLEC4E, DCLK1, POPDC1, ADGRE2, MEIS1, LILRB4, DOK6, OSR1, PRR7, MMP9, CNN1, DLG2, CNTNAP1, FLRT2, CYP7B1, ANOS1, ROR1, FAP, C3, SLC39A5, CCN1, PTGS2, COLGALT2, PLA2G2D, PALM2AKAP2, RAB3C, KLHL5, WWTR1, SLC1A3, SERPING1, DSEL, ITGA5, LOX, ZBTB16, EVC, NHSL2, LCP2, CHL1, SRGN, DEFA6, NFATC1, KRT23, ZNF385D, NACA2, XIRP1, TLR6, ADH1B, CCBE1, PI15, CD209, EVC2, IL1R1, HSPG2, CHRDL1, PF4, VSTM4, ZNF677, ADGRF5, ZFHX4, CLDN18, RNF150, SCN2B, PPP1R14D, PTPRN, CLDN3, NCKAP1L, VGLL3, ITGA11, CHST11, DOCK8, ZNF831, SIX4, SORCS1, AR, BCL2A1, SEMA3D, CD180, ASPN, GZMK, CSDC2, RHBDL1, HLA-DOA, SIGLEC1, GAS7, NEGR1, MFAP4, GIMAP8, COMP, REG3A, FNDC1, CCR2, PXDN, KIF26B, FGL2, PHLDB2, JCAD, ZNF521, MMP2, AOX1, ACTG2, FYB1, TUB, ZG16, FAM180A, MEOX2, MOXD1, LCN12, NR3C1, PLN, FCN1, TNS1, DCSTAMP, GAP43, LIFR, PRRX1, HOXC6, FAM110B, INHBA, ETS1, COL1A2, MAFB, SFMBT2, CD109, PLP1, GFPT2, ABCA9, MNDA, ARL4C, MESP1, SHE, CPXM2, HTR2B, CNR1, KCTD12, MMP16, JAKMIP2, DACT1, OLR1, ANK2, MYOCD, FCGR2A, AIFM3, NAV3, ZBED6, ROR2, SLIT2, TMTC1, AMOTL1, MRAS, NUDT10, ARHGAP20, TSPYL5, CEL, RBP2, ITGAM, RAB3B, ZDHHC15, ELAVL4, JAM2, NOTUM, LDB3, HTR2A, WDFY4, CPNE7, ANTXR1, IBSP, SPEG, DDC, WIPF1, COL1A1, AVPR1A, AQP9, FABP4, CPA3, LAMA2, CLCA1, COL12A1, ERMN, HMCN1, TAGLN, LMOD1, SMARCA1, EBF2, TENM4, MSR1, PCDHGA4, PGR, SEMA3E, RIC3, FERMT2, CCL13, MAB21L2, TMOD1, RUNX1T1, STON1, TMEM238, TIMP2, AEBP1, SPINK1, EPYC, SLC6A17, TIGIT, DLC1, GBP4, GLI2, SPOCK1, CASQ2, PCDH7, TENM3, GSDME, SLC2A3, FABP1, AOC3, HAND2, CRISPLD2, SETBP1, ZNF532, SLC16A7, SLFN11, CDX1, LEFTY1, EVI2B, AMN, CDO1, PRAC1, DUOX2, CCDC80, COL4A4, ADAMTS3, PCDHB5, LRRC15, TNFSF13B, NPR3, TNFSF4, RIIAD1, IL7R, DPYSL3, CDH19, LUM, TACR1, ZBED2, JPH2, DDR2, MRGPRF, OSMR, MICU3, TLL1, FCGR2B, SYNE1, CD163, GPR183, NIBAN1, PTGER3, MPEG1, MMP13, FAM3B, RGS4, CKB, BASP1, CDK14, LRRK2, STEAP4, SSC5D, GPM6A, CD86, MEDAG, IL6, CA4, VIP, MYO5A, GDF6, PNMA2, HOXC4, CACNA2D1, TCF4, CKMT2, CD93, ABCA6, CDHR1, BCAT1, PPP2R2B, LILRB2, FBN1, FCGR3A, NAP1L2, CYP27C1, SYNC, LSAMP, MASP1, PLXNC1, DUOXA2, THBS4, ADAMTS16, SFRP2, GNB4, GAS1, CSF1R, PYGO1, GASK1A, QKI, KCNE4, KCNB1, COMTD1, CRTAC1, ATP1A2, HSD11B1, NLGN4X, NCAM2, LCP1, DPEP1, PDGFRL, NCF2, ALOX15B, FPR1, CYP1B1, TNFSF8, CCN2, FGF1, DTHD1, FPR3, CCDC85B, FGF14, SCN7A, ADAMTS12, HEG1, NAT2, MSRB3, TNNC2, CXCL13, C3orf80, NTM, PLEK, CCN4, DCN, NBEA, DNAAF9, NRP2, SOX5, SLITRK4, PLPP4, TRPS1, ARHGAP31, ABCA8, MYLK, CDH11, CYP2W1, PTPRC, CHRM2, NR0B2, ADAMTS1, CNTN4, CD22, PIK3R5, ADAMTS2, LGI2, ERP27, ABCC9, PALMD, MEIS2, NOVA1, KIF5A, KLRD1, DOCK4, SCG2, MMP8, MMP19, LRRC8C, TLR8, CLEC5A, CFH, TBX10, HLA-DQA2, F5, PDGFRB, ZNF469, LHFPL7, CR1, LRRC4C, PDE10A, MARCO, KRT40, RBMS1, NOX4, TRAPPC5, CCDC8, DPT, LILRA6, SUCNR1, EPHA3, FIGN, CCL18, ATP8B2, CYSLTR2, SFRP4, NPW, HECW1, TSHZ2, KIAA1549L, SLAMF8, THSD7A, HGF, ST6GALNAC5, IL10RA, CSF2RB, URAD, GLI3, GLIS3, ITGB2, PCDHGA9, ZFPM2, NRXN1, MYH11, BOC, ADGRL2, CALD1, BNC2, SERPINE1, GPC6, AKAP12, RGS2, F13A1, PCDHGB5, TNXB, CLEC7A, IHH, NRP1, PPFIA2, AKT3, CDX2, SYNPO2, EFNA5, TM6SF1, CYBB, ZEB1, DYNC2H1, ITK, MFAP5, FBLN2, FAM20A, TGFB2, MRC1, DGKI, GPR143, ROMO1, OGN, SGIP1, DPP6, MRC2, SIRPB1, PREX2, MAP2, CHIT1, NAP1L3, LONRF2, NALCN, POSTN, SRGAP2C, CYRIA, ANGPTL1, SLA, MDFIC, TLR7, SULF1, COL11A1, WSCD2, CLMP, SPART, CRIPTO, CAVIN2, CCL21, MITF, SCN9A, OMD, PRKCB, SELENBP1, UST, ATP5F1D, PHGR1, ADAMTS6, CCDC88A, APCDD1L, PRDM6, CR2, SPARCL1, GALNT15, MGP, SYT11, PDZRN4, SVEP1, KCNJ15, CYP26B1, MAMDC2, CCR8, TCEAL2, ANGPTL2, FMO2, TAGAP, GPR15LG, PLA2G12B, CTHRC1, COL8A2, CD300E, COL14A1, ABI3BP, ADD2, KCNMA1, COL6A3, P4HA3, MPDZ, ADCYAP1, FILIP1, CHST15, LY6G6D, DPYD, PENK, ITGB3, RSPO3, KCNT2, SCRG1, FPR2, ITGA4, NEXN, KCNJ5, RETNLB, FGF2, ATP10A, PAH, TMEM160, TGFB3, CEP170, LRRC26, ECM2, CILP, TSHZ3, HSPB8, PNMA8A, GREM1, CALHM5, GNAO1, HSPB7, VSIG4, MCTP1, ARHGEF6, HLA-DQA1, MRPL41, BICC1, PAPPA, SCIMP, FAT4, MCRIP2, PCDH9, FN1, MAP9, ITPR1, MS4A2, MEFV, SCEL, LRCH2, AHNAK2, HMGCS2, MS4A7, DOCK10, SELP, FOLR1, FIBIN, KLHL6, RNF180, PIK3CG, ZNF366, SLC19A3, PTGIS, RGS1, CNTN1, SLC30A2, TPO, SV2B, HRH2, RORA, C1QTNF7, SLC39A2, BCHE, PABPC4L, KLHL4, SSPN, SNAP25, CHRDL2, COL5A1, PEG10, BACH2, PRND, EFEMP1, MS4A1, CSF3R, STAC, ALPK2, NRK, IL2RA, HK3, PIGR, IKZF1, LILRB3, PLIN4, GUCY1A1, CXCL9, PCDHB4, LCN2, NECAB1, TFEC, EVI2A, SUSD5, PRIMA1, ZNF365, CYP2B6, EGR2, STC1, ITGAX, ADGRD1, HAND1, LCN15, BMPR1B, IRAG1, PEG3, PIEZO2, ACKR1, DES, ADAMTSL3, ARSI, FAM171B, CTSG, TIAM1, ADAM12, CP, RIPOR2, TANC2, GLYATL1, FGF10, SLC11A1, VCAM1, CD84, IGFBP5, QPRT, AMPH, SORCS2, DKK2, ADAM23, DCHS2, CALCRL, PDLIM3, PCDHGA12, OLFM4, P2RX7, BTK, CHRNA3, COL10A1, DSE, LYNX1, PRKD1
Column: 12672_2025_2521_MOESM6_ESM.xlsx-DEGs_between_CR_clusters-Genes

Genes (256): NIBAN1, PRKD1, ABCA6, ARHGAP31, TMTC1, ENOX1, MOXD1, FIBIN, NR3C1, PLN, NLGN4X, RBMS1, SNAI2, ZIK1, MITF, TCEAL7, SSPN, PLPPR4, ADAMTS1, FGF7, TRPS1, ITPR1, ANTXR1, CRISPLD2, MSRB3, BCAT1, CLMP, ADAMTS5, S1PR3, ABCC9, BICC1, ZEB2, PDLIM3, SYNC, CYP7B1, TSHZ2, TSPYL5, MEF2C, KLHL5, GREM1, PTGFR, RUNX1T1, ADAM23, TENM4, IRAG1, COL14A1, ANGPT1, FERMT2, CCDC80, SGCD, DDR2, VCAM1, CNRIP1, FIGN, BASP1, DLC1, DSEL, CALCRL, NUDT10, ZNF532, FGF1, FAM110B, VGLL3, PABPC5, VCAN, CLEC1A, VEGFC, PRICKLE1, DOK6, PIEZO2, ZDHHC15, SGCE, CCDC88A, DPYSL3, HTR2A, SYT11, TLL1, ZFHX4, FRMD6, THSD7A, JCAD, ATP10A, TEK, CNTN1, OLFML1, DOK5, JAZF1, CACNA2D1, HEG1, ADGRL2, GUCY1B1, RARB, AKT3, MFAP5, ZNF626, EBF1, PLXDC2, CCN4, PHLDB2, PGR, PEG3, TTC28, TMEM47, MMP16, STON1, ZEB1, TCF4, ATP8B2, ST8SIA1, NRP1, PRRX1, HACD4, ZNF385D, GPR176, DSE, HGF, MCC, MMP19, WWTR1, FAM124B, JAM2, ARHGAP20, PTGER3, FZD4, FLRT2, CRISPLD1, KCNE4, RBMS3, EVC2, EFEMP1, ZNF667, AMOTL1, TUB, CFH, C1QTNF7, DCLK1, COL8A1, LYVE1, LDB2, SLC8A1, CHSY3, OSMR, SULF1, LTBP2, DZIP1, ELOVL4, TRPC1, CDH11, NCAM2, STK32B, SGIP1, PLXNA4, SUSD5, SPOCK1, LRRC4C, CNTN4, FNDC1, CDH2, MAF, RASSF8, PPFIA2, NOX4, PYGO1, RECK, IL1R1, GLT8D2, NAP1L3, PRICKLE2, VSTM4, NUAK1, TSHZ3, RNF180, FBN1, GPC6, PALMD, CLIP4, FAM13C, SHE, ARMCX1, ZNF521, ERG, LAYN, GSDME, EVC, ST3GAL6, CDK14, ST6GALNAC5, LCA5, MRAS, BEND6, FAM171B, SPART, ARL10, NRP2, EBF3, ZNF677, GAS7, GALNT15, PDGFC, DNAAF9, ADAMTS3, KLHL4, ADAM12, INHBA, FAM180A, NEXN, RAB31, BNC2, PABPC4L, P4HA3, PCDH7, MDFIC, CALHM5, ADAMTS12, GLI3, PRDM6, FAT4, MEOX2, SV2B, SLIT2, MYCT1, PDE1A, KCNN3, ZFPM2, NHSL2, LOXL4, SETBP1, EPHA3, ITGB3, MEIS1, FAP, FGF10, PCDH17, ECM2, CMKLR2, PTPRM, MAP1B, FBXL7, GNB4, PKD2, CYBRD1, HMCN1, PREX2, GUCY1A1, ASPN, MPDZ, SVEP1, DIXDC1, COLEC12, GJC1, SYNE1, CYYR1, ADGRL4, QKI, LIFR, ADGRF5
Column: 12672_2025_2521_MOESM6_ESM.xlsx-Turquoise_Module_Genes-Genes

Genes (196): LTBP2, MRAS, DSEL, FNDC1, TLL1, LIFR, PYGO1, KLHL4, PABPC4L, CCN4, SETBP1, NAP1L3, PRDM6, NR3C1, WWTR1, DDR2, NRP2, ATP10A, CLMP, BASP1, TRPS1, TUB, NEXN, PHLDB2, SGIP1, SPART, HEG1, GREM1, FERMT2, ARHGAP31, ZNF521, ADAM23, HGF, CYBRD1, ZNF385D, PCDH7, FLRT2, KCNE4, TMTC1, AMOTL1, NRP1, HMCN1, RAB31, ITGB3, ANTXR1, MAP1B, SULF1, HTR2A, ARHGAP20, FAM110B, SSPN, EBF3, FGF7, TSPYL5, CACNA2D1, LYVE1, ADGRF5, PDLIM3, ITPR1, FGF1, ASPN, BICC1, ZEB2, NHSL2, DNAAF9, BEND6, MMP16, VCAN, SV2B, KLHL5, FAM171B, ADAMTS12, DSE, PREX2, EVC, GPC6, PTGER3, COL14A1, CDH11, FIBIN, PLN, PLXNA4, AKT3, CRISPLD1, CALCRL, CCDC88A, CALHM5, ZNF532, MMP19, DOK6, DPYSL3, PRKD1, MDFIC, NCAM2, CNTN1, IL1R1, MSRB3, VGLL3, GLI3, TSHZ3, GAS7, TCF4, MFAP5, NIBAN1, RBMS3, MEOX2, PTGFR, PIEZO2, SYNE1, ABCA6, PPFIA2, ECM2, ZNF677, BNC2, BCAT1, JAM2, ZEB1, GUCY1A1, RBMS1, FGF10, EPHA3, COL8A1, FBXL7, OSMR, CFH, RNF180, ATP8B2, CDH2, JCAD, TSHZ2, MEIS1, FBN1, ST6GALNAC5, NUDT10, ADAMTS1, ADAM12, INHBA, FAP, CNTN4, CCDC80, PRICKLE1, ZDHHC15, LRRC4C, SYNC, FAT4, SUSD5, RUNX1T1, CDK14, CMKLR2, ZFPM2, FIGN, SGCD, THSD7A, MPDZ, RASSF8, C1QTNF7, PRRX1, FAM180A, QKI, GALNT15, MCC, DCLK1, MITF, PALMD, SVEP1, DLC1, ADGRL2, GSDME, IRAG1, PGR, CLIP4, CYP7B1, ZFHX4, PLXDC2, SYT11, FRMD6, CRISPLD2, EFEMP1, EVC2, VSTM4, COLEC12, NOX4, SHE, EBF1, ADAMTS3, TENM4, SPOCK1, VCAM1, STON1, NLGN4X, SLIT2, P4HA3, ABCC9, PEG3, GNB4, MOXD1
Column: 12672_2025_2521_MOESM6_ESM.xlsx-Candidate_Genes-Candidate_Genes

Genes (436): LAMP5, IL23A, NOS2, DACT1, IGFBP3, ULK3, PROK1, BCAT1, CLU, ITGA3, PDE6B, ELL, GNAI3, ACADL, POMT1, CAPN2, MPC1, AGMAT, GABRA4, SRC, CLCA1, EPHB2, GLP2R, AOC1, KIF15, FN1, PPARGC1A, FLT3, EREG, LRRC59, ABCA1, PMCH, RBCK1, RNF113A, RPS25, CLEC16A, IL27, VIP, HEYL, ORM1, P4HA1, DUOX1, CCAR2, ACTA2, MMP12, KLK10, SLC4A2, ENDOU, CASP1, AKR1C4, ZNF426, NUP62, ATG5, PSPC1, KIF26B, DACT3, ATG4B, GPD1L, LEF1, GRSF1, MID1, MTUS1, YTHDC2, CD2, ACOX1, HSPB1, PMM2, DCBLD2, BMP4, RBP1, DENND5B, CXCL2, THBS2, S100A4, CRP, PTGDR, ULBP2, MVD, GAST, DST, MAGEE1, PRELID2, CMPK2, LCA5, CSNK1A1, SPAG4, ADCY5, CRLF1, LUZP4, POLE, SIX4, SERPINE1, EFEMP1, ALPP, GNPDA1, ASB2, DLC1, EEF1A2, GPR15, ZFPM2, SKAP1, SDCBP, EIF4A2, TGFB1, PABPC3, UGT2B17, NT5E, CAPRIN2, LRP2, FUCA1, THBS1, FDFT1, TIMP1, PNLDC1, FLNA, NLGN3, HMGCS2, C5AR1, COL1A2, HAMP, MBTD1, PHYHIPL, GJA1, TNFAIP8, SLC4A4, BATF, EPHB3, BMP5, GSPT1, BEX4, SGPP2, CYP24A1, PEX3, NHP2, GSR, BLMH, INHBB, STC1, CR2, SOX17, MMP9, OAS1, ALOX12B, CTSD, ORAI3, MTMR7, MAPKAPK3, MAGEA1, GSTM2, FGF11, GZMB, DNAJB1, MPHOSPH6, GPC1, CDS1, SHOC2, JAG2, HES6, SFRP4, DTX3L, GLDN, LIPG, FBP1, NFE2L3, WWTR1, MIPEP, CBLN2, TACSTD2, CS, MINPP1, RNASE7, APC, PTH1R, PSMD3, NPR3, GSTM5, ECM1, ATG16L2, SCGB2A1, TUBB2B, UVRAG, HOXC6, ACTR3B, PRICKLE1, GDF15, AMACR, TDRD7, PODXL, CDC25A, PGM2, PPP1R15A, EPHA6, NPR2, ART5, TG, SPHK1, CCNE1, PTRH2, DRD4, CSGALNACT2, CPA3, RPS6KA1, LAMC2, PLOD2, SLIT2, CXCL9, PRPH, VAMP7, FKBP1B, YWHAB, SCD, SPOCK1, SLCO4C1, MDM2, PSME1, GPD1, PHF20L1, HAX1, AOC2, AXIN2, FAM117B, HCRTR1, PLCE1, IL20RB, ADA, ZBTB44, DPYSL3, VIM, NRG1, SEPHS1, ALDOB, FLOT1, FASN, MCM4, GCNT2, MSLN, SRD5A3, IL15, GPRC5B, SCG2, PKM, CDKN2A, RPN2, CCL19, CISH, PCOLCE2, IL1A, TNS1, PLIN4, IZUMO2, TERT, LRRC8A, LAMA2, CD36, FSCN1, AK2, IRF1, SFRP2, RRP1B, CCL20, DOCK2, INPP4B, CXCL3, POSTN, CD19, FGF19, PLCG2, TAGLN, KCNE4, AGPAT1, LPCAT1, ACAA2, LYN, LGR5, ENPP2, MAP4K4, TP63, CELF4, TMCO6, WNT11, DGKB, NFATC1, AGAP2, ATG13, DDX52, RHNO1, PLA2G4D, PCSK1, IGFBP2, PAFAH1B3, S100A2, IL7, ALKBH5, ITGA5, NOVA1, FASLG, POU4F1, S100A14, PLAU, LRTM1, MMP1, KRT6A, LRRFIP2, EGFR, BNIP3L, CUBN, BID, NAF1, TCL1A, CCNG1, RPL3L, NOX4, CD22, HDLBP, NOX1, CAPN10, CXCL5, DENND6B, STMN1, OGDHL, SPIB, CDK1, ULK1, RHOC, BRCA1, ACVR2A, COL3A1, CXCL1, PNPLA4, CPT1C, MAT1A, PUS7, GJB6, NAT2, SIRT1, CYP2D6, SNCB, DNAJB9, RPS6KB1, LIMK1, VGF, ALCAM, ZC3H12C, ZBTB34, RASGRP2, FGF18, PLP1, DKK1, UCN3, INSIG2, CXCL8, CASP6, FCER2, SLC2A3, TUBA1C, LAYN, DAPK1, SFRP1, ANKRD16, PTGDS, PLOD3, CDC20, ACSL1, JDP2, LCN1, HSP90B1, DMBT1, CPT2, LPGAT1, CDH6, PEX14, MFN2, IL1R2, DAPK2, PABPC1L, TP53, PTGES3, HDC, ACOT8, MEST, PTRH1, TRAF3, ITGB1, TDRD6, ZC3HAV1L, CCL28, SOWAHA, UCN, GAS6, DDIT4, LEP, CXCL12, PEA15, TFAP2C, TNFRSF19, SLC1A5, CYB5R3, FSTL1, ABCD4, ACOX2, GADD45B, CAV1, XDH, BCL6, TM4SF1, DPP7, BCCIP, ENOPH1, DKK3, TERF2IP, SEMA3A, WNT5A, NR3C2, LIF, CD55, NCOA7, CCL22, PIK3CA, OLFM4, SERPINA1, VEGFA, UGT2A3, FTCD, STC2, HS2ST1, PTPN14, MRPS18C, METTL2B, GPX2, ACSL5, PDE1B, RPP14, GPX3, ENO3, LEMD1, IGF2BP3
Column: 12672_2025_2521_MOESM7_ESM.xlsx-9_昼夜节律使用的65个预后模型基因和系数-ENSEMBL

Paper: PMC12062483
